Source: Rummagene, which extracts columns of genes from supplementary tables. Genes are given as human symbols even where the study used another organism, and not in the table's order.

Genes (2453): NLGN3, PRKCQ, PPP3CB, ATP6V1E2, CYTIP, C5orf34, FAAH, SMYD5, ITGB8, CDC42BPA, MAP2, ATXN7L3B, FBXO44, STARD8, IRAK1, ROCK2, ZFYVE1, MSI2, PTK2B, SCN5A, GRID2, CNTNAP5, EIF2AK1, KIAA1549L, SMG6, FSHR, KCNJ2, PTAR1, KCTD15, CELSR2, MTMR12, CNKSR2, GPRC5B, PRSS33, MGAT5B, CELF2, CSNK1E, SIRT2, RAB35, PREPL, PKD1, NAPG, KIF3A, SEZ6L, ST13, TRPM5, SLC27A4, TOM1L2, MICALL1, NEK6, SEMA4C, PGBD5, AOPEP, CPLX2, C2orf68, CLASP2, CAMKV, PDE4A, CYP4X1, FAM234B, LRIT1, BACE1, CELSR3, PIEZO2, ADAM10, RBM41, F8A3, SYNGR3, STXBP5L, TUBB6, NEDD4L, TENT5B, DIP2C, CRABP1, KIF5B, ROBO2, GRM6, ASPA, SLC1A3, GABBR1, JRK, GUCY1B1, GNA14, EPHA7, PPP2R5B, MAP2K7, APLF, SEMA4F, PDE12, CPEB4, PEX5, SEZ6, GABRB3, AP3S2, STAMBPL1, TBC1D10B, ARHGEF2, ADISSP, YARS1, TAGLN3, PCDH10, CPLX1, PVALB, EFNB2, HLCS, ZC3H3, TGFBRAP1, GPM6B, NR0B1, EPHA4, MUSK, CD81, SLC9C1, VAMP3, ADGRB1, PTGDS, TFCP2L1, INA, RIMS2, DAAM2, PAK1, AMER3, TRPM1, TMX3, FAM131B, SLC17A2, PPP2R2B, PRICKLE2, PPIP5K1, CAMK1D, SLC22A23, PLCL1, MSI1, MGRN1, UBE2J1, LRRC45, PCDHGB7, KPNA1, MYO5A, WDR20, ARAF, DNAJC25-GNG10, STMN4, DACT3, KCNIP3, KCTD10, MPPED2, DGKI, SCN2B, GRIK5, ACOT7, PKM, ERMN, SLC9A6, ATP6V1H, SBF1, FAM47A, HPCA, RFX7, RALBP1, CNP, ARMCX3, SLC16A2, SDR39U1, ARHGAP21, RAPGEF2, POTEC, ADAP2, TRAK1, VOPP1, ASRGL1, SPTBN4, KLF2, ZBTB48, PHKG1, CAMK2A, ZFYVE21, ATP6V1D, DNAJC6, GRIP1, DCT, HABP4, VSTM4, PPP2R2D, RELCH, NCOA7, ASIC2, IGSF8, ZNF687, MAP1A, CTPS2, GUCY1A2, ACSBG1, STAU2, CEP97, FRK, HK1, EXOC8, ATG3, PCDHGA9, DDR1, GNB3, ENPP3, PNPLA7, EPN1, XPOT, PI4KB, C19orf73, KPNA6, ATP8A2, NAXD, ST18, RUSF1, USP22, PCDHGA3, LRRC25, AMPD2, SPTB, NRXN1, ADD2, BCL3, TUBB, ARC, RCAN1, GNPDA2, NCAN, MAGI2, VPS18, PRNP, NEMF, NOVA1, NEFM, WDR81, RCBTB2, LITAF, SCYL2, ARHGAP33, APBB1, PPT1, SLC32A1, EIF2B3, MTMR9, PLXNA4, LMTK3, NCALD, RIPK2, IGLON5, STUM, PCDHGA6, RASA4, FN3K, CRTAC1, MLLT6, CPNE6, ZDHHC20, CADM1, LANCL2, USP31, TSLIG3A, ATP6V1F, AFG1L, ADD3, TUBA1C, CARD10, SIRPB1, TIAM2, TBC1D9, AADACL3, EPHB1, MT-ND6, C18orf32, OSBPL2, ANKMY2, NEK10, RAB26, HDHD2, IGSF21, DNAJB14, CPNE4, OSBPL1A, PRR12, SNAP25, KIFC2, TUBA8, NIPAL3, CACNA2D3, UNC13A, DOCK3, FANCM, SCN3A, SLC12A2, ATG4C, DOC2B, PRSS35, GSK3A, CAMKK2, ATP8B4, RABL6, HECW2, HERC4, CKAP5, TRAPPC10, PBXIP1, BARHL1, TMC6, URM1, UNC13B, C1orf105, HECA, DTNB, HOMER1, OTUD7A, GGA3, USP46, CST3, CCDC91, PCDHGB4, NAPB, GPAT4, RAB24, CNTF, FBXL16, WRN, NCEH1, BTBD17, GNPDA1, PLAGL1, ACSL6, CPAMD8, MARCKS, CDH8, NIPA1, ERBIN, HAPLN2, TMEM87A, HECW1, MLC1, INF2, SLC4A10, CPNE2, SLC24A2, REEP2, PLD2, ENO1, MVB12B, CD9, THY1, SCN4A, PRKRA, RAB3B, ADCY9, AP2A2, ARFGAP1, LGI4, LYRM9, UGT3A2, NCKAP1, TSG101, PAQR4, SLC43A2, USP35, CEP350, ATG7, DIRAS1, ADGRB3, MAP2K4, SPATA2, SNAP91, P2RX7, FXYD6, DLG1, TPPP3, EXOG, GIPC3, TCEAL3, KIF5C, CNTNAP3B, FBXL18, FAIM2, RNF141, CLN8, PRSS36, GFRA1, ENDOD1, TAF4, PIK3CB, LINGO1, SLC8A1, RAB23, GAPVD1, PHACTR3, EPHB2, HK2, DMWD, RTEL1, TUBAL3, PDE1B, TIGD4, RPH3A, SLC6A8, PDE4C, S100A1, CD47, KIAA1549, SLC35F1, CDH4, SVIP, AP3M2, TUSC2, PHTF2, INPP5K, KCNG2, ARHGAP30, MYO5C, RTN4RL2, CAMK2D, JOSD2, GNAI2, APLP2, PARN, ASTN2, OR6X1, TMEM132A, ATG2B, KRT86, HPCAL1, FANCL, CAB39, TRIM2, UBE2NL, GAS7, FAM171A1, TBK1, SLC6A11, GFRA2, ABL2, CSNK1G3, SLC25A18, PRICKLE3, HIF1AN, PANX1, USP33, SLC22A17, MSANTD3-TMEFF1, MAPT, GARRE1, KCNAB1, PIP5K1C, CTBP1, KCNJ18, NLGN2, ARFIP2, SLC7A5, SLC6A1, CHRM3, GCLC, PREP, ATP6V0D1, GFER, PCDHGA5, RAB12, CSF1, PLXNA2, KSR1, MAP4K2, TIGD1, CACNB2, GABARAPL2, KCNA4, KLHL42, THSD7A, DPYSL4, KBTBD2, WNK4, PTPRD, TEX2, CBR1, MICAL3, AP2B1, UBXN11, PSKH2, STARD7, DENND1A, TRAF2, TUBA1B, SATB2, TUBA3D, TRIO, TIGAR, MACROD2, SLC9A7, STX12, LARP1, OLFM2, SYT9, PCBP4, SMPD3, MYO6, CPEB2, ATP6V1A, DNAJC1, STK32B, FAM177A1, EPHA5, SCD5, SACS, PDGFRA, USP19, NEGR1, CTU2, CHMP2A, FLOT1, S100B, TPPP, PPP3CA, PLAAT1, HYDIN, GLUL, BRD10, SH3GL1, BMERB1, GPC5, MPIG6B, ISG15, TTLL2, HGS, GNAO1, FMNL2, SLC39A10, WDFY3, NECAB1, ARHGEF6, TNFAIP1, KNDC1, ZC3H11A, MBOAT2, CHRM2, METTL4, S1PR1, EPC1, CNTNAP3, TARS3, ADCY7, NPM2, SNCB, MPP2, PROM2, TMEM68, SRMS, OLFM1, CRELD1, ANKRD50, ABI1, MINK1, PANK4, KCNJ9, DNAJC22, DACH2, TSPAN7, RABGAP1L, EYS, REEP1, WDR45B, FAHD2A, DYNLL1, GABBR2, PLSCR4, DIS3L2, VPS13C, GPRIN1, LIMCH1, TLN2, NEO1, PIK3R4, AP2M1, HAS1, TRIM46, CNTN3, PRKCB, RAB40C, TBC1D17, KCNA10, PPP6R2, PPP1R21, DOT1L, TSC2, ALCAM, DCUN1D2, ATP6V0C, PIK3C2B, ENTPD6, C2orf69, PLXNB1, GRK3, CD38, RTL3, TRAF3, IQSEC1, TRIML2, JAKMIP3, NEFL, AMPD3, PCP4, LRP4, AAK1, ACTR1B, PCDH7, PLPP3, DNM3, PCP4L1, PPP1R16A, FBXO21, SLC4A7, CCDC78, PLXNC1, PRRT2, CUL4B, SH3GL3, NCAM1, AHRR, POTEH, WDFY2, ARHGAP26, PIP4P2, ANK2, NSUN4, NCOR1, ADGRL3, SLC2A13, DYNC1I2, PLXND1, RAB3D, VPS53, RABEP1, ABI2, MPPED1, SYNPR, KICS2, GABRA2, VPS52, RBSN, KIFAP3, AK5, COX7B, RHOT2, DCLK1, PCDHGC3, MARK4, RASGRP3, ATP9B, SLC25A22, VPS33A, SRGAP3, ARL10, RASAL1, SDC3, SHROOM3, PMM1, LRRC4C, GLS, TMEM178B, LMTK2, GRIA3, TPRG1L, SYN1, GNG7, FEZ1, NPTX1, TLK1, DLG2, DPYSL3, TMEFF2, ZDHHC18, ATP2B1, RNF41, CERS6, PTPRN2, BAIAP3, NISCH, PHYHIPL, USP14, PTPN21, TMEM245, ITPKA, SEC22C, PPP2R5C, STAM2, EPM2A, UPRT, STMN3, DLG3, RTP2, NWD1, TUBA4A, MARK2, MAP2K2, VCPIP1, ATP1A3, FMNL3, SORL1, LARP6, FAT3, VPS16, ANKFY1, VPS39, MAPRE2, RELL2, ARHGEF37, SEMA7A, NDUFC2, AHCYL2, PTPN23, PCMT1, DNAJA4, RHOBTB1, ARHGEF25, PADI1, KCNN2, MRAS, NUDT18, NIF3L1, PGM2L1, PDE1C, RUNDC1, LSAMP, PIAS4, GPSM1, LRRC32, GRM5, GPC1, UBE3A, UBE3B, PCDH19, CD99L2, FXYD6-FXYD2, SIRPG, VAV3, DENND4B, APLP1, HEPACAM, SYN3, EVI5L, PDE10A, LHPP, APC, APC2, GPS1, INPP5A, TECPR1, SNX29, ATP1B2, CPNE7, EMC8, GALNT12, MBLAC2, NUDCD3, SLC35F3, EIPR1, DAAM1, OSCP1, SPIRE1, SYT17, OSBP2, TECTB, ATP1A1, SYT7, IMPA1, EDIL3, GGPS1, NAP1L5, KCND3, EPS15L1, NIT1, PRKAR1B, MOG, FOLH1, SAMD14, TIMM9, PADI2, MAB21L1, BSN, LRRC40, BPIFA2, GRIN1, ZC3H15, PLCH2, RAD17, CLCN3, DTX3, ADCY8, AVIL, KIF7, RAC3, GABARAP, HARS1, FAAP100, PRKCE, PGP, KIF27, SPAST, PLEKHH1, TRAPPC12, IRX2, CELF3, HBS1L, SH2D3C, PPM1E, ZDHHC17, GJA1, PPP1R9B, NTNG1, CAP2, USP8, BTBD1, CLIP1, DISP1, AIFM3, ELFN2, ANO3, ARL6, GNB5, LSM11, CACNA2D1, BPIFA3, ARHGEF4, ATP6AP1, CSNK1D, CDH6, ZC3H12B, STAC2, PPP2R1B, LRRTM2, UBR1, PTPRZ1, PDPK1, CDK18, EPN3, DNM1L, SNX27, DYNLT3, PCDHGB2, ADAP1, MAPK4, GABRA1, BAIAP2, C2CD2L, XPO7, BTBD8, KIF1A, HECTD4, DNER, FAM241B, PLCB1, SNCA, SCRN1, FAM117B, DNAAF6, PRODH, SLC6A2, IRX4, ATP2B4, PEX6, REPS2, DSCAM, LRRC8B, LGI3, PPP1R3D, BCAS3, GNAZ, PRX, PIP4K2C, ATP8A1, FOXN1, VAMP2, TRAPPC11, ME3, SLC12A5, ENO3, TEDC2, KCNC4, TBC1D19, SV2B, TUBB4B, PITHD1, LPAR6, PPFIA2, CLDN5, USP5, CACNA1A, IL10RB, LRRN1, PPM1L, SPOCK1, ATP4A, SLC2A11, GNG2, ANK1, PTPRJ, SV2C, PTPRN, CYRIA, ENTPD3, TTC34, CLVS2, FAM219A, MAP6, NCKAP5L, SPARCL1, CACNG8, PXK, RGS20, SCAMP5, IQCF1, INPP4A, OGDHL, ABLIM2, FAM89B, SARM1, SHTN1, CCDC92, RGS7, CMPK2, WDR7, GABRA3, HSBP1L1, NRGN, NGB, WDR37, SNX7, ISCA1, ARHGAP32, PTPRF, RAC1, ARIH1, LGI1, UBR4, TBCB, OGFRL1, MAPRE3, TMEM132B, GRIA2, BROX, KRT81, PALM, WWP1, MFF, NDFIP2, CAPN5, TMEM35A, FARSB, CACNA1I, SNRK, LRRC8C, WWOX, PCDHGA8, HUWE1, UBE2O, NUDT14, NINJ2, SLC4A4, PLEKHB1, ATP8B3, SERPINI1, SCN2A, CHN2, CCDC9, PRMT2, SGIP1, PIP4K2B, MCF2L, TUBA3E, SKP2, NOA1, MEX3A, SPTAN1, PLAA, RPS6KA2, CDH7, SYN2, DAB1, GABRB1, SPHK2, CKMT1B, AP5M1, ARPC1A, PDE4B, ENTPD2, YWHAG, PLCD3, ASTN1, MAPK8, RIMOC1, WNT9A, CHORDC1, ONECUT1, PKIA, PJA2, LRTM1, NEURL4, ESCO1, RASA4B, VAT1L, FEM1B, ARMH1, PPEF1, HPCAL4, NLN, RHPN1, AP3B2, CD1E, PTGR2, CBX4, ATP2C1, NAT16, ZDHHC14, CFAP418, TRAPPC9, SHISA4, SYT11, CLEC2L, SVOP, CCDC43, CUL4A, SAMD4A, HACE1, CEP20, ZNF839, FAM169A, UBQLN2, SLC17A5, SELENOW, CHML, ZER1, DRG2, DCTN4, TMPPE, CCDC166, GNB1, UBE3C, NETO1, FBXO11, HCN4, EXOC6B, MTM1, PLCL2, NFASC, ANAPC4, ADAM22, PHLDA3, ATP2B2, KCNJ3, CNNM1, HAPLN3, SYNJ2, GON4L, KLC3, CMTM5, DCC, CDH9, ELMO1, AHSA1, SH3RF1, CR2, WASF1, RIMBP2, EPN2, FRY, BRSK2, RNF157, FAM168A, MAST1, DENND5A, FAM110B, GMPR2, BIN1, FNBP1, AHCYL1, TTBK2, SYT2, TMEM63B, NRDE2, MATCAP2, CAMKK1, CACNG2, CCDC178, TSC22D1, KCNN1, NOL3, VAPB, PITPNM1, TMC8, PRRT1, CDC42BPB, MIEN1, TPD52, LYSMD2, PSD2, NOTCH1, DPP10, SLC7A8, ZNF655, STX2, TTC9, PPM1H, KCNA2, CCZ1, TMOD2, RAPGEF3, TBCE, SLITRK5, HS3ST5, CDKN2B, NDRG2, GNA12, ARHGEF11, VPS50, SHANK2, LPAR1, BTBD7, MST1R, FAM120B, GAN, THUMPD3, JAKMIP2, DNAJB2, GRIPAP1, DYRK1B, SLC20A2, HCN1, FGD3, SOX30, CD82, FSTL5, WASHC2C, PRKAR2B, MCMDC2, CYFIP2, VANGL2, SLC6A6, DLGAP3, SLC9A1, RGS12, ITM2B, GSK3B, TRIM67, CUL2, PARD3B, CHCHD6, TRPM3, TMTC4, ANK3, VEZT, OPA1, EBF4, MAP1B, PYGM, RPS6KA5, CHMP4C, FNDC1, IQSEC2, DGKZ, NELL2, INHBA, RRAGC, EPB41L1, CHN1, CARMIL2, PRKAA1, SWT1, BSCL2, LRCH1, MEGF9, LRRIQ4, KCNH2, ZNF705D, FBXO42, C2CD5, ATG9A, NDE1, SLC8A2, KIF2B, BPIFC, GAD2, NECAB2, MROH1, BFSP1, GRAMD4, NRSN2, CSAD, SLC25A32, MYO5B, GDAP1, WNK1, PPP3R1, GNG3, RND2, VAMP1, PCYT2, NDRG4, CDC50A, NAV1, DOCK4, NARF, TMEM38A, NCAPD3, VASH1, CACNG3, YKT6, SEMA3A, PLCD1, ATAT1, GRK2, CC2D1A, NLGN1, OPCML, AGRN, NCDN, SLC7A1, NEIL1, CASP9, WDR41, SYP, AGPAT4, RUNDC3B, ADGRB2, EIF2AK4, HYCC2, TMEM160, VPS72, CLDN11, ADCY2, CACNA2D2, NHSL1, CC2D1B, FLCN, PLCB4, PPP1R9A, TAB3, STUB1, LRIG1, SPATA4, L1CAM, EPHA3, ERC1, GOLGA7B, AP3D1, GRIK3, PCDHGA11, POTEB, NT5C1A, CASTOR2, TBC1D5, CTNNA2, PDE8A, RALGAPA1, SLC25A29, RIPOR3, TCF25, FANCB, ABCF2, DYNC1H1, PPP1R16B, GNAS, CIT, MTMR2, USP4, DOCK9, NYAP1, TIGD5, GNB4, MLPH, UGT8, GRIN2A, NECAP1, ANKRD46, DOCK1, RHOA, ABLIM3, SFXN4, VAPA, MACF1, PROX1, ALS2, DNM1, CNTNAP2, ATP6V1B1, CRMP1, PEX14, NPEPPS, ADRA2A, CASKIN1, EHBP1, NECTIN1, GSTM2, LIME1, DCLK3, USP9X, GRM8, PEA15, CASKIN2, LRGUK, ACBD7, KLC4, DGKG, SLC25A51, RGMA, SPAG9, KIF26B, CYSTM1, BAHCC1, ANO8, UAP1, ATP1A2, PLCG1, ZBTB38, SEMA4B, MYO9B, ACTR1A, POU3F2, NTM, CFAP410, ASH1L, DYNC1LI2, CALB1, RASAL3, ARHGAP23, KCNH3, GPSM2, MAGI3, PAM, KIAA0586, CNNM2, PALM2AKAP2, CELF5, GRM7, SCN3B, UNC13C, DIRAS2, SLC25A27, GAP43, AKAP12, PPRC1, NOD1, SORT1, RUNDC3A, BRSK1, CYTH4, NAPEPLD, HDAC10, DGKQ, TMEM67, GAPDH, SULT4A1, IGSF3, C2CD4A, DHX30, MAG, CHL1, PPP5C, CNTFR, IFIT5, ITPKB, SCN1B, METTL13, NEK2, GRAMD2B, MARK3, FABP9, PICK1, PHF20L1, ELMO2, NBN, TRAPPC2, CADM2, MINDY3, BLTP3B, UCHL1, SLC6A7, EXOC4, SLC17A6, CSMD2, MAP4K5, TRIM13, ATL1, PTPN11, RASAL2, ADGRL1, LANCL1, SLC12A6, INPP1, DCTN6, NSF, STX1A, VGF, GFOD1, AUP1, SYNJ1, LRSAM1, PPP2R5E, SHB, ELMOD1, TBC1D15, ABCA2, VSTM2L, CELF4, CKB, PRKCG, CMKLR1, PPFIA1, AGFG1, EPB41, TAF4B, KPLCE, LEPROT, RHEB, POU5F1, CHM, USP7, SYNE1, PHKB, NLGN4Y, WWP2, ALDOA, BRK1, HEATR4, WDR47, IGSF11, FAABTP, TUBA1A, NDRG3, RIMS1, WNK3, CADM3, ERC2, TRIM3, NRN1, BMPR2, ASIC1, FMNL1, RALA, MEGF10, COPS3, HAP1, KCNJ4, TIMM29, ULK3, CARS1, CTNND2, RUFY3, MAPK10, PCDH1, CYTH1, SYT12, GPD2, NDRG1, PPFIA3, OPHN1, RNF123, SASH1, DDAH1, ASPNAT, GRM1, ABHD16A, PSD, PTP4A3, LYNX1, MIF, ENOPH1, HROB, USP44, PIP5K1A, ALMS1, ATP6V1C1, RAP1GDS1, SCN8A, TADA1, CLIP2, PIK3CA, KATNAL1, SCN1A, NRXN3, MBP, CACNB1, CSDE1, LLGL2, SLC25A52, HEATR5B, MAP7D1, PLEKHA1, PRRT3, GBA2, RTP1, SYT6, RAB3C, PTPRS, PPP2R2C, ARHGAP12, RAB6B, OSBPL6, NDEL1, PDE9A, TENT4A, MAP3K8, DKK3, TBC1D7, ZBED8L, RTCA, KMT5B, EPB41L3, ARHGAP39, VWA5B1, COPS7A, SEZ6L2, ALDH5A1, WDR17, PITPNM2, CRIP2, TENM2, APBA1, CUL3, NTRK3, ZFAND2B, PAFAH1B1, TTC39C, CAMSAP1, DGKB, FSD1, ICAM5, JAM3, PPP6R3, CDH10, CDH15, FKBP1B, PPP1R14A, GDPD1, ACTR10, PACS1, PPP1R7, STX1B, NALF2, ELP1, CIITA, RIMKLA, GDAP1L1, BPNT1, ZYG11B, PPP2R1A, SORCS2, SLC25A33, GRM2, UBE4A, MIOS, TNR, ARFGEF3, CLCN6, CACNA1E, AKT3, KLHL26, PRXL2B, JAM2, SEMA4D, TRIM39, SLC3A2, SRGAP2, SPP1, CPT1C, F3, DNAJB8, CEP170, OMG, UNK, KIRREL3, NT5DC3, SGTB, ARHGEF12, KBTBD11, SLC6A3, MTMR10, CPEB3, ITM2C, CLTCL1, PPP1R1B, FGF1, ZNF662, CDK12, SIPA1L2, PCDHGA2, GABRG2, ELAPOR2, CNNM3, SAMD15, FN3KRP, CNTN5, HSPA4, CAMK1, PCDHGA1, DTD1, USP24, MAPK6, SPTBN2, PWP1, CA14, KCNAB2, ATP6V1G2, CDK5, NF1, SYNGR1, GNAI3, TBC1D9B, TRIM36, BCR, APP, PTPRA, PEX5L, GOLM2, FKBP8, CDT1, GRIN2D, REX1BD, IRGQ, PNCK, SLC30A9, PLA2G6, UNC80, DUSP19, PCDHGA7, HTT, TBCD, TUBB1, ANKRD13D, CEND1, PLAAT3, PCDHGB3, NAA11, SEMA6B, LIN7B, DUSP15, ADCY5, INTS2, GFAP, ANKRD60, SERTAD2, DPP8, PLEKHH2, LRRC4B, AKAP19, TCP11L1, ACSL3, OSBPL5, DISP2, MAP3K5, GRK6, CBARP, RASGRF2, FGF12, MAP7D2, AGAP2, ATP8B2, TMEM35B, CLCN4, RGS6, SGSM1, IFI44L, BASP1, SLC1A2, PODXL2, EVL, SNX18, ICA1L, AGBL5, CARNS1, UBA6, SPRED2, UBL3, MAP1LC3A, FBXO38, NRXN2, TAOK1, EXOC5, PAK2, GDI1, RTN4R, PRDM15, MTMR7, KDM4A, RDM1, BORCS5, CPNE9, AASDHPPT, GLCCI1, PREX2, UBASH3B, ZFYVE9, PLEKHA2, CNTN2, ELAVL2, PLD1, CEP170B, ABR, ANKS1B, TMA7, NOTCH4, PAG1, KIF3B, MAP2K1, ANLN, VPS11, CIROZ, RAPGEF4, PRKCA, ARRB1, KLHL22, AGO3, PLLP, MAPK3, ATP6V1E1, SNCG, CALHM3, HCN2, VPS4A, CKMT1A, ATP6V0A2, GPM6A, CHRNA4, HIP1, GABRB2, TMEM163, AGAP1, WIPI2, CPNE8, GDF5, LETM1, CUEDC1, TSR2, ATP6V0A1, AGO4, MARK1, MAP4K4, RABGAP1, HMOX2, ACYP1, WDR26, CADPS, NRBP2, ADGRG1, YES1, UBXN2B, UBL4A, DUSP14, FABP5, PPFIA4, ZBTB18, DIP2B, PCDH9, DPP6, SLC6A17, TBC1D24, PPME1, RIPOR2, NUMBL, C2CD4C, SLC37A3, CUL1, SMURF1, ZDHHC5, TMEM64, NDUFC2-KCTD14, MAPK8IP3, NUDT3, SLC41A3, CAMK4, ZNF646, GGT7, INTS15, TBC1D22B, VIPAS39, OSBPL7, SLC6A9, MAST3, MDGA2, DDX1, TTC9B, R3HCC1, SLC6A13, OTUD6B, ASB16, ARHGEF19, ATP2C2, STXBP1, DNAJA2, WWC3, KIF15, POTEG, EXOC7, PLEKHG4B, ZNF341, ASPRV1, DCTN1, SNX11, NPTN, USP12, PADI4, KIF18B, CDS1, DACH1, CDK5R1, PYGB, CAMK1G, DNAJB6, KLK6, KEL, GAD1, BTNL3, CLSTN3, PMP2, C15orf61, MINDY1, SLC4A8, EPB41L2, MYO18A, CNDP1, IFNG, SCAMP1, EPHB6, SELPLG, RRM2B, MET, TOPAZ1, RETREG2, UBE2D3, DYNLRB1, DPP9, CAMK2B, EPHA6, NBEA, F8A2, NOD2, KCND2, WASHC3, SCAMP4, FGF14, NUTF2, RTN3, OPTN, DMXL2, PDE2A, CBLN4, ELAVL4, LY6H, TENM4, GLDN, HSPH1, USP51, PPP3CC, CLVS1, PI4K2A, GNA11, CADPS2, BCAR3, RNF103-CHMP3, PLXNA3, PNPLA5, GPR37, ARHGAP44, OXCT1, RELN, GABARAPL1, FAHD2B, MTCL3, EXOC2, EIF2AK2, CDC42SE2, CDS2, CNTNAP1, LIMK1, ZSWIM6, PDXP, FRRS1L, RWDD3, ATG4A, PI4KA, SLC14A1, RABL2A, LRRC7, OGT, SLC44A2, C2orf81, TMEM9B, HSPA4L, ANKRD29, PIP4K2A, ELAVL3, RAP2A, EBF3, SFXN5, SYNGAP1, IFRD2, ITFG1, ATCAY, STK32A, ZFYVE26, KIF2A, PITPNC1, TTBK1, SUPV3L1, RABL2B, SYDE1, NLGN4X, PAK3, GOLGA7, BCL11A, PFKFB2, PIP5K1B, SPATA20, BRAF, DPYSL5, DPY19L3, RCBTB1, CMTM4, OXR1, TAOK2, PREX1, RHOB, IL23R, PIK3R1, KATNB1, KYAT1, AARS1, GPCPD1, PFKP, CRYM, CPNE5, RAB3GAP2, SAMD12, FYN, MTSS1, ITSN1, PLP1, TMEM63C, MEGF8, ABCB9, ACACA, MOSPD2, FAM171B, ZNF180, DPH5, TUBB2A, SLC25A46, MX2, PHF21A, SIRPA, RAB33A, PLXNA1, UBXN6, SLC12A4, KCNJ12, CAMLG, THADA, SRD5A3, TUBA3C, EIF4G3, DNAJC5, F8A1, GRIA4, SH3GLB2, OGA, CASK, KIF21A, BTBD9, RELL1, GRM3, KCNJ10, SNPH, VPS13D, ARMH3, KAZN, AJM1, IMPACT, CSPG5, GIN1, SQSTM1, RABGGTA, UBQLN1, GRIA1, PCDHGA12, PIN1, BAHD1, MIPOL1, CLCC1, ORC2, ADGRV1, ATP1A4, RHOBTB2, MPI, CDH20, CEP41, SV2A, CRPPA, SAMD9L, PTN, LRRC4, LATS2, SLC18B1, RUFY4, NLRP9, MAD2L1BP, KIF3C, PHKA1, WDR48, SYT3, GGA1, AWAT1, PCDHGC4, MNMIP1, DNM2, CCDC150, ATP2B3, MLF2, VPS26B, CD200, TANC2, PET100, TMCC3, DIP2A, MAPK1, IQCH, SAMD9, STK39, CALCRL, TCEAL6, NDFIP1, C6orf47, TUBD1, USP9Y, EFNB3, PRICKLE1, RAP1GAP2, TEAD2, DOC2A, PFN2, CNOT8, SPART, RANBP9, TTYH1, HKDC1, DDHD2, TNPO3, BECN1, FABP7, NEFH, TMEM94, SIGLEC11, CLTA, RFTN2, CELSR1, RASGRP2, BCAN, FCSK, CACNG7, ISLR2, JDP2, ZNF335, HSPA2, PCDHGC5, FA2H, EXOC3, PNPLA8, STXBP3, RND3, WNK2, STXBP6, GPHN, NOVA2, KCNA3, C12orf57, RAP1GAP, MTMR6, ADO, PCDHGB5, KCNK10, PKP4, CLSTN1, DYNC1I1, UBE2D2, THTPA, AGAP3, MFSD6, NYAP2, ZNF417, GPRIN3, CLTB, GJB6, RAB11FIP5, LEPROTL1, NPTX2, NR1I3, KCNK1, AMER2, INPP5F, ZC2HC1A, NFS1, SYT5, SLC25A25, PITPNA, CHMP7, NKD1, NGEF, SH3BGRL2, MTX3, BIN2, ACYP2, STXBP5, RUFY2, SCN9A, HIP1R, SPTBN1, ADCY1, GIT1, CCSAP, NT5DC1, CACNA1B, GZMA, AGO1, CERS1, DCX, KCTD7, HINT3, PSD3, HSPA12B, ARHGEF7, FAM171A2, OTUD7B, MSL2, DNAJC11, C2CD2, SH3PXD2B, NCKIPSD, DPYSL2, GNB2, VPS33B, LAMTOR2, RAB3A, CDK4, MTOR, MKRN3, DST, MTSS2, ADCY4, TUB, BCL2L2, CYFIP1, ADD1, TMEM132D, NCAM2, SLC8A3, DLGAP4, GAB1, CH25H, EXTL3, SLCO3A1, SPECC1, PGAM1, ADAM23, CAMK2G, PACS2, RPTOR, ATP12A, ME1, VPS9D1, RTN1, AHNAK2, SRGAP1, TMEM80, SCG2, CADM4, UBL5, CRBN, AGBL1, DCTN3, ZNF532, RTN4, TTL, NEDD4, GNA13, MGAT4A, C11orf68, DPY19L1, MID1, GAB2, XPR1, KIF6, KIF13B, QDPR, CACNB4, VSNL1, STX6, NOCT, LYSMD1, PCOLCE2, GNAQ, PCSK1N, FGFBP3, CDC42BPG, USP11, TEX264, PACSIN1, KCND1, PHACTR1, NRIP2, DNAJB4, GRIK2, AGBL2, SEC14L2, TMEFF1, ALDOC, FBXO2, TDRD6, AGTPBP1, UNC5C, BORCS8, LRRC8A, MT3, MAGI1, PDK3, SMAP1, CALB2, GNG10, SYT13, CLASP1, ATG5, NACC2, ATP6V1B2, WASF3, BTN3A3, MAPK8IP1, SLC1A4, SH3GL2, PCDHGB1, CNTN1, GRM4, SH3RF3, CIBAR2, WDR45, FAM81A, KIF21B, KIF1C, UVRAG, NTRK2, EFR3B, GPC4, VPS41, ENO2, TMSB4Y, SLC44A1, FGD1, ANKLE2, FSD1L, FBXO6, GNL1, AMPH, KALRN, DZIP1L, ZUP1, WASL, CACNB3, PDE6D, P2RY12, MINAR1, GLRA2, C19orf67, GNAI1, WBP2, TLNRD1, ITCH, KBTBD6, ARHGAP5, RAB3GAP1, PTPA, ANKH, RORA, MTMR1, CYP46A1, ZSCAN18, PHAF1, KIF1B, TCTN3, RIPOR1, POTEA, KIF5A, SLC1A6, MCF2, TNIK, TRAPPC14, NCS1, C8orf48, WDR44, CAB39L, DCLK2, DNAJB7, ITSN2, DIO2, HSPA12A, SKIC2, CYTH3, PLEKHG4, CENPP, LLGL1, MAP1LC3B, CAMSAP2, KLC2, PCLO, GRIN2B, CLTC, STK32C, C16orf96, SNAPC4, PCDHGA10, CDH2, TMEM175, DENND11, ITPK1, FRMD5, CHMP6, DLG4, BTN2A2, ASAP1, SRA1, STON2, KLC1, RASSF5, LMBRD2, POTEM, HECTD3, RUSC2, GUCY1A1, SESTD1, TRIM9, CTNNB1, PTPRT, CLDND1, MFN2, PFKM, KCNA1, ARMC6, ME2, ERN2, PRKCH, MAP1LC3B2, LANCL3, FBXL15, DLGAP1, ATP1B1, SHANK1, BCAS1, AQP4, PNPLA6, TRAPPC8, SLC7A14, BTNL8, C1QTNF4, HK3, PANK2, PURA, SMIM13, PDE1A, GARNL3, ATP9A, KIAA0513, PHYHIP, KCNC1, SYT1, APBA2, GPATCH4, SLC38A3, AKT1, KPNA5, GNG4, CLDN12, TPH1, SLC9A4, ELP2, DAB2IP, RETREG1, ARHGAP35, GNAL, TUBGCP5, ATP4B, FXYD7, SCAI, SCG3, NRCAM, MTMR4, RAB6C, TUBB4A, KCNIP4, MYEF2, PDZD8, PTEN, CHGB, HDAC11, OCRL, KIFBP, CUL5, DYNLL2, NOTCH3, VPS8, FNDC11, WDR83, TRAPPC6B, IGSF1, TLR4, CYRIB, TNIP1, SBF2, SRCIN1, CCZ1B, ZNF705B, TECPR2, INTS6L, NACAD, ILDR2, VAC14, PCDHGB6, TUBB2B, SEMA4A, LHFPL4, CLCN5, MTCH1, RGS3, AP2S1, CORO2B, ROGDI, PSMB11, FBXO41, TOLLIP, PIP5KL1, WIPF2, CYTH2, KCNN3, DGKK, SYNE4, SRPK2, MAN2C1, EXOC1, ARNT2, FRMD4A, OR6M1, BNIPL, SIX5, MADD, RHOT1, MAPK8IP2, PPM1A
Column: srep28663-s2.xls-Table_S5-Unnamed_1
Caption: Supplementary Tables

Paper: PMC4929460
